Source: Rummagene, which extracts columns of genes from supplementary tables. Genes are given as human symbols even where the study used another organism, and not in the table's order.

Genes (84): PRKAA1, ADRA1A, LEPR, PNPLA2, CAB39, CAMKK2, AKT3, FOXO3, PFKFB1, ADRA2A, PRKAB1, PFKFB3, PRKACA, ADIPOR1, STRADA, PRKAG3, FASN, ADRA2B, CAMKK1, ATG13, STRADB, AK1, HMGCR, TSC2, GYS1, PPARGC1B, PRKAR1A, AK2, ELAVL1, CHRNA1, EIF4EBP1, CRTC2, ADRA1D, GYS2, STK11, CPT1C, SLC2A4, ADRA2C, PPP2R1B, PRKAR1B, MLYCD, ACACB, PRKAA2, ADRA1B, ULK1, PPP2CB, PRKAG1, PTPA, GPAT2, CHRNB1, RPS6KB1, RB1CC1, PRKAR2A, ACACA, CRY1, RPTOR, PRKAB2, GPAM, PRKAR2B, CPT1A, EEF2K, PRKAG2, AK3, PPP2CA, HNF4A, PRKACB, PPP2R1A, ADIPOR2, CPT2, CPT1B, MTOR, TSC1, TP53, SREBF1, PDPK1, AKT2, PFKFB2, RPS6KB2, INSR, PPARGC1A, PPP2R2B, LIPE, PFKFB4, AKT1
Column: 41598_2020_77157_MOESM1_ESM.docx-0-Gene_Symbol
Caption: it is known that PAT increases oxidative stress and impairs mitochondrial function (Supplementary Data **S2**)  Supplementary Information

Paper: PMC7674415
